Paper: PMC12158644
Gene lists read by software from the paper's tables and supplementary files (Rummagene). Names were converted to human gene symbols, whatever the organism studied; row order is not kept.

Column: v1.xml-Table_1-Enzymatic_Activity-Dependent
Genes (16): CTSB, CTSC, CTSG, CTSS, LGMN, MMP12, PRSS35, PSMB8, SENP7, USP12, USP14, USP18, USP2, USP24, USP5, USP8
